Paper: PMC12676710
Source: Rummagene, which extracts columns of genes from supplementary tables. Genes are given as human symbols even where the study used another organism, and not in the table's order.

Column: Table_1.docx-2-Cytokine_Panel_1
Genes (8): CD4, CD8A, IL17A, IL2, IL22, IL4, KLRB1, TNF
